Paper: PMC3708781
Source: Rummagene, which extracts columns of genes from supplementary tables. Genes are given as human symbols even where the study used another organism, and not in the table's order.

Column: 1742-2094-10-81.nxml--Gene_name
Caption: PCR (qPCR) using the following cycling conditions: 35 cycles of denaturation at 95°C for **1**  Primers used for RT-PCRCX3CL1CCL2CCL6CCL7CCL12CXCL16IL-1βTNFαIFNγCOX-2GAPDH
Genes (6): CCL2, CCL7, CX3CL1, CXCL16, GAPDH, PTGS2
